Source: Rummagene, which extracts columns of genes from supplementary tables. Genes are given as human symbols even where the study used another organism, and not in the table's order.

Genes (9): NRAP OBSCN CCNB2 FLG2 INO80 AGAP2 MB LY75 SYNPO2L
Column: 41467_2019_10649_MOESM5_ESM.xlsx-Data4-Candidate_gene
Caption: We compared GADO with Exomiser, ENDEAVOR33, and ToppGene3**4**  Supplementary Data 4

Paper: PMC6599066
